Paper: PMC10532312
Gene lists read by software from the paper's tables and supplementary files (Rummagene). Names were converted to human gene symbols, whatever the organism studied; row order is not kept.

Column: ijms-24-14249.nxml--Gene_Site_SNP
Genes (7): IL10, CD14, IL1A, IL1B, IL6, MMP8, MT-CO2
